Paper: PMC3257312
Gene lists read by software from the paper's tables and supplementary files (Rummagene). Names were converted to human gene symbols, whatever the organism studied; row order is not kept.

Column: v1.xml-Table_2-Gene
Genes (10): CTLA4, GATA3, IL10, IL12A, IL12B, IL2RA, MME, PHF11, STAT4, STAT6
